Source: Rummagene, which extracts columns of genes from supplementary tables. Genes are given as human symbols even where the study used another organism, and not in the table's order.

Genes (509): ZNF449, ZNF280D, CCDC14, SLC39A10, MTERF1, TBCCD1, MAF, FBXO5, RIC8B, XPO7, INTS2, MMUT, CA13, RSRC1, SLC5A3, CLASP2, NUP133, ZNF879, BMI1, SSX2IP, HACE1, RNF14, ZNF354B, CASK, KNTC1, TASOR, ZNF765, TTF2, ZMYM1, TM7SF3, ZNF195, B4GALT6, DUSP12, CCDC18, ZNF614, CLINT1, POC5, ADAM28, MPHOSPH6, EED, TOP2B, IFT81, ASTE1, BIVM, DGKH, TADA1, NOL8, PIBF1, NCAPD3, CEP78, CEP192, RYK, ZNF75A, ZNF184, CPSF6, SNRPA1, NEK4, DDX20, MSH3, DARS2, PRKAB2, NXPE3, DCAF16, NUP35, NAA30, ZKSCAN3, CHML, ELP1, MTBP, ZNF248, CEPT1, PPWD1, RALGPS2, GTPBP10, RBAK, NUDT19, CUL5, CARNMT1, SLC18B1, ZMYM6, DENND4C, PRPF39, SMC5, SRP72, NHLRC2, SETD6, SRSF6, PIGH, CILK1, FRA10AC1, DMTF1, DCLRE1C, FBXW11, KIAA1586, ALG11, ZNF813, CENPC, NT5DC1, CREBZF, GABPB2, CASP6, ST13, GNPDA2, MIS12, ZNF529, LUC7L3, ANLN, YEATS4, CYP2U1, DYRK2, TBC1D32, TTC21B, MAP4K3, CDK6, ANAPC4, VKORC1L1, PRKRA, METTL2A, CIP2A, ZNF25, ZNF568, NDUFAF5, MSANTD2, MBTPS2, ZNF35, ATE1, NDUFC2, KLHL42, L2HGDH, PIP4K2A, GTPBP8, NUBPL, FASTKD3, DNAL1, KPNA5, ARMCX5, TEX9, AQR, ITGA4, ZNF558, MTX3, RAB2B, MTMR9, COG6, CAMSAP2, CNOT11, ZNF224, HAUS6, SLC9A7, PURA, ETAA1, MTIF2, PDIK1L, ZNF543, SLC25A36, TRMT6, ZFP69, PSMD5, DTD2, ZFP1, PIGM, ZNF451, MAGOHB, ZNF548, ZNF468, ALG10B, PLPP5, TMX3, PABIR1, GSTCD, RCN2, ZNF440, ALDH6A1, PCBD2, KRR1, IMPACT, RPAP2, ZNF461, PIK3R1, RASSF8, BTBD1, PEX2, ZNF681, ZNF675, MIGA1, TMEM128, MSH6, WDR5B, ATP10D, DUS4L, NUP54, ZNF28, NAPEPLD, SMARCE1, ZNF92, PUS10, CRYZL1, RAD1, CALM1, ANKRD46, PPHLN1, DTWD2, GPAM, GLT8D1, UQCC6, CEP41, PCM1, PKIB, CEP15, SRR, UHRF2, CBR4, DTWD1, ZNF790, AP3M1, DPY19L4, ZNF83, ZNF561, ZNF69, RMP64, CSPP1, ZNF225, AHR, FIGNL1, ZNF761, RBM41, DCK, WWP1, WDR7, HSF2, GFM2, MEX3C, TRIM13, KIF2A, ORMDL1, N4BP2, TRMT13, STRADB, QSER1, UTP14C, AGL, MTREX, TCEA1, OBI1, KCTD6, ENC1, LCMT2, MINPP1, ZNF45, CEP295, ZC3H14, IDE, PTPN4, PTPDC1, ZNF33B, ZNF780B, TMEM200A, TMEM267, TAF1D, EHBP1, CNTRL, IER3IP1, CSNK2A1, ZNF181, ZNF418, IFT74, ZBTB33, TRMT61B, TM2D1, SP4, LRRC8D, SLC26A2, RUFY2, NAA35, SLC2A13, SLC35G1, MBLAC2, OFD1, HACD2, PABIR2, NUDT21, NADK2, ALG10, ANKRD27, RBM3, FBXO45, FDXACB1, ATP8B4, HIBCH, HSPA4, NUDT4, ABCC4, AHI1, SLC30A4, C18orf54, SLC38A9, OXNAD1, KIF3A, ZNF320, PTPN11, MRPL42, EID1, UFL1, ZNF134, ZNF816, MAP10, PYROXD1, SLC10A7, SOCS5, ACTR6, RABL3, KAT6B, EXTL2, SMAD5, NDUFAF6, CTPS1, MRPS10, SUV39H2, ZNF432, ZGRF1, NAE1, TAF3, TBCE, TTC39B, IGIP, SYPL1, LRRC40, NUP107, BPNT2, PIAS2, VPS13A, UTP15, RNF125, NUP155, PSMD10, NDUFA5, MAPK9, PIGN, ZNF780A, TFB2M, FANCM, KRIT1, PAQR3, KLHL20, SESN1, MSANTD4, AP4E1, PHTF2, ZNF678, SLC25A17, FASTKD1, MZT1, NR2C1, ZBTB41, PPP1R8, GNPAT, TAF9B, CSE1L, ZNF829, ZNF605, PARG, TASP1, ZNF682, SYNCRIP, SRFBP1, RMDN1, FBXO22, TRIM52, ZKSCAN8, XPOT, RFC4, NUS1, DERA, GOPC, TOGARAM1, BMPR1A, ZNF268, LMLN, NEK1, DCUN1D4, PARPBP, RINT1, DCTN6, ZNF253, MCFD2, PLPP6, EEA1, SLC33A1, YTHDF2, ACVR2A, PANK3, LACTB2, MAPDA, SGO2, ALAD, MMS22L, GOLGA8B, GAR1, PAXIP1, C15orf40, ZNF791, TMEM209, AKAP5, PIGW, PIKFYVE, ZNF227, TRMT11, GTF2H3, ATAD5, OPA1, PGRMC1, THUMPD1, LONP2, TMEM161B, PHKB, HECTD2, MAPKAPK5, NIPSNAP2, PMPCB, BRMS1L, RNF6, NMT2, ZNF585A, ZNF280C, ACADSB, RFXAP, SCAI, TFCP2, HNRNPDL, COPG2, TRUB1, CMPK1, METTL15, RFC3, ZNF639, NCAPG2, ZNF300, TAF5, GFM1, ABCB10, TAF11, ZNF75D, DDX55, CUL4A, MAN1A2, MTERF3, RTTN, CCAR1, MSMO1, PGM2L1, TUBD1, CEP57, B3GLCT, API5, USP48, ZNF670, HNRNPR, LSM11, LMO4, NLK, FAN1, ZNF680, NCOA3, GLMN, TSN, FAM133B, FANCC, UTP23, ZNF234, PDE12, SPICE1, TRAK2, CEP57L1, SHQ1, TUBE1, C9orf85, TMEM68, ALKBH8, LRRCC1, DNAJC24, FAM169A, TMTC3, ZNF569, TARDBP, ANKRD26, SGPP1, BBS7, SINHCAF, PTER, CCDC91, TPP2, ZNF383, EID2, CASD1, SMIM15, ZNF624, DYNC2LI1, CCNG1, TYW5, ZNF567, IPO7, COG5, ATG4C, L3MBTL3, TSPYL1, CRYBG3, ZNF141, DBR1, WRN
Column: 41590_2019_347_MOESM3_ESM.xlsx-Gene_symbols-m2_n

Genes (493): HMGCR, FAM120A, CD302, CYRIA, ACTR2, MYSM1, GDAP2, STRN, BLTP1, CRNKL1, ZYG11B, H2AZ1, NCOA4, MBTD1, MIB1, SMAD2, MTMR10, SNAP23, PHF20L1, TAOK3, EMB, ALDH9A1, KMT5B, SPDYA, PIK3C3, OAT, ZNF18, CCPG1, TGFA, DPP8, PUM2, PPM1D, AHCYL1, ITGA1, ZRANB1, ZNF808, ANGPT1, PPP3CA, FAM91A1, PCMTD1, RAPGEF2, CEP85L, MAP3K1, ZNF217, PIK3CA, NR3C1, PXK, PDS5B, CDC50A, KIDINS220, APPL2, CEP350, ZNF486, LCLAT1, STK17B, CASP8, ZMAT1, BRWD1, KDM5B, MANBA, RPS6KA5, RNF139, BRD8, OGFRL1, SYCP2, POC1B, STK26, FHIP2A, TAB3, LBR, PDZD8, TRPM6, ARRDC4, EXOC8, SLC37A3, KIAA0586, PPP2R5A, ANKRD49, KLF7, YIPF4, AGO4, ASH1L, PRPF18, BRD10, RO60, CDC14A, NOTCH2, DPY19L3, SP3, NAA50, EP300, USP38, SLBP, PURB, NR2C2, KLHL12, VCPKMT, ZNF81, ZC3H13, METTL4, RRM2B, NSL1, TAF1, CEMIP2, NSD3, PKN2, PCMTD2, BPTF, KIAA0753, LTN1, RSBN1L, USF3, HIPK1, CLASP1, SNRNP48, USP34, CEP43, ZDHHC17, ATM, KLHL15, RPS6KA3, BRAP, ATP7A, ODR4, APAF1, ZNF701, TCP11L2, CELF2, NIN, TRDMT1, EPM2AIP1, MPZL1, SENP6, DDX59, DICER1, FAM13B, HACD4, CXorf38, CTBP2, PJA2, ZNF106, TRIM33, MON2, PPP1R3D, MSL2, MDM2, MCL1, GAPVD1, SON, NEK7, UPF2, REV3L, ARID4A, SLC40A1, CDC123, TOR1AIP2, IREB2, SNTB2, OMA1, RNPC3, PIK3CG, PDCD4, PPP1R12A, ZNF182, YWHAB, CRKL, KBTBD7, KDM7A, MTMR1, GNAQ, KCNE3, DDX5, DUSP11, POU2F1, PPT1, DYNC1LI1, WDR47, KLHL8, PTAR1, IPCEF1, ZKSCAN1, PIGX, ADD3, SEL1L, TMOD2, NSUN7, SLX4IP, GIT2, STX7, LSM14A, LXN, RBBP5, CBX1, SPRY3, ZMYM2, KIF27, MAP7, SCAF8, WDR48, CYBRD1, SLAIN2, EDEM3, MTPN, PDE4B, CLEC9A, HERPUD2, FAM217B, PPIP5K2, NUP153, FOXN3, ARMC2, ZMYM5, INTS6, GPAT3, GPR107, PPTC7, ENTPD1, FRYL, LRRFIP1, SPG11, BMP2K, ATRX, TTC32, MOB4, AMD1, DCAF4L1, BICD2, BBS10, PFKFB2, SLC4A5, CUL4B, SAXO6, EIF4EBP2, IFNAR2, TP53INP1, TGFBR2, RNF20, PIK3R4, BCLAF3, GALNT7, AHCTF1, NCOR1, ERVK3-1, RCOR1, TMEM170B, BMAL1, ZBTB18, DYNC1LI2, INO80D, RPRD1A, DNA2, TAOK1, SCN9A, SSH1, RAB11FIP1, CAB39, ZNF354A, CAP1, TTC17, ANKRD44, ZFC3H1, KAT2B, ANKRD13A, PTBP3, ARHGAP19, XPR1, CDK12, ZNF700, ABHD18, ZBTB34, ADNP, PAFAH1B2, USP8, TRIM23, ZNF611, APC, ZNF638, ABHD3, CD46, YY1, HECW2, MED13L, UBXN7, ST6GALNAC2, BAZ2B, RPAP3, MPP7, SLMAP, ST8SIA4, LPIN2, FCHO2, JADE1, HMGB1, UBN2, RNF38, DDX6, SENP7, SEC61A2, C8orf88, SOS2, ZNF587, RALGAPB, HORMAD1, CRLF3, CBLL1, IQGAP2, THAP1, CTAGE1, FAR2, SPRTN, GRAMD1C, PWWP2A, ARGLU1, MYO5A, METTL25, DOCK11, MIA2, DDIAS, ZNF641, RFFL, PIGB, SPAST, RNF169, ZBTB44, RELCH, OGT, PRUNE1, FOXO3, RNF111, RAB18, GOLGB1, FAR1, KIF1B, CLIP1, NUDT5, CEP135, RGS18, PPM1B, PPP4R3A, MPHOSPH8, RC3H1, CDKL5, ITPR2, DCP2, PRDM10, RBSN, PDE3B, SCRN3, PGM2, PPM1A, TMLHE, PRKAA1, RBM39, PAN3, MPC2, SNRK, CACNB4, ROCK1, MEGF9, TXNIP, IDS, FAM174A, FBXO33, SPOP, TRAPPC8, NUFIP2, SLC22A15, UBR5, PBLD, CBL, ANAPC13, ZNF518B, MYCBP, ATG2B, TGOLN2, DHTKD1, GET1, PHF3, TMX4, UBE4A, PSIP1, APPBP2, MPZL3, F2RL1, RBM44, PRPF38B, HS2ST1, ZNF776, PLCL2, PPP6C, MED13, ABHD13, PPP4R3B, ASB8, WASHC4, WNK1, UBR3, ARFGEF1, CUL3, EMSY, TNKS, EFHC2, MKRN1, HP1BP3, HEBP2, NHS, BICRAL, AMY2B, TOPORS, CACUL1, VPS13B, OTULINL, INTS8, ASXL2, IFT88, PRKDC, KLF3, NFAT5, EPC2, FAF2, SENP2, CCDC126, PHIP, STAMBP, TM6SF1, SMARCA2, STK38L, GAB1, PRDM5, RSPRY1, DCUN1D1, IKBIP, LMBRD1, FGL2, SLC36A1, ATF7IP, ZNF148, FBXO11, LY75, PNISR, ZBTB37, ACOX1, RASA2, RUNX2, APH1B, RFX3, EVI5, WDR82, NF1, GMCL1, HELZ, ATP8A1, CCDC125, LEPR, ZNF737, CYSLTR1, TLR1, CCDC186, GIGYF2, KDM1B, UGGT1, LYPLAL1, ZC3H6, SARAF, FOXJ3, LPGAT1, MFAP3, STK17A, ZNF33A, PRR14L, STAG1, AP3B1, SLC35E3, DECR1, TRIM24, PCF11, BCLAF1, PRKAR1A, BKGD, VPS41, SLC46A3, SNX13, SPTLC1, MAPK1, PHTF1, ZNF493, ELMOD2, RBL2, KLHL28, BTBD10, VCF1, TRIQK, MTFR2
Column: 41590_2019_347_MOESM3_ESM.xlsx-Gene_symbols-m3_n

Genes (484): NEIL2, TMEM256, MRPL41, EIF3G, TIMM13, GPATCH4, NDUFB2, DGCR6L, ETFB, ATRAID, HCFC1R1, DMAC2, CDCA4, PLK1, DLL1, NUCLEOLIN, MRPL52, IFI27L1, SAC3D1, INTS5, APRT, GTF2H5, CUTA, PSMG3, HSD17B8, ANTKMT, TRNAU1AP, TBCB, HINT2, ASPHD2, PDCD2L, MAD1L1, CDK4, CKS1B, WDR54, HIKESHI, ADISSP, NENF, ATP5MC2, SLC27A5, SCARB1, MRPS11, NPM1, UQCRH, COPRS, TNFRSF4, TRAPPC6A, RANBP1, MPV17, ECH1, CHAF1A, PIF1, CCDC85B, HIRIP3, RRS1, RP9, PPIH, MRPL51, RUVBL2, MTCH2, MRPL22, RPS24, RPL37, VDAC1, PDCD5, LHPP, KAT2A, ROMO1, SH2D2A, MRPL10, PPP1R14B, SNRPD1, G6PC3, YBEY, MYL9, SPATA20, THAP4, MRC2, TNFSF9, COMMD1, COMMD9, GFER, SERGEF, MLH1, FAM50B, GPR146, BOD1, SNRPC, HSCB, SLC25A26, MRPL12, GADD45GIP1, UQCC3, CCDC167, DNAJC30, P2RY11, METTL1, POLR2I, TMEM160, CHRNB1, ATP6V0E2, ADA, RAD23A, FBXO44, MRPS9, ZSWIM7, TMEM9, EMC9, TMEM219, HSD17B14, TK1, GTF3A, EEFSEC, ZNHIT3, SLC25A1, MRPL24, ID3, UTP14A, SCAMP3, GNGT2, SMG9, RPF2, RPUSD2, QPCTL, NDUFS5, PRDX4, LIMS2, ZNF296, RBM38, NDUFB9, CLPB, CDPF1, MT1F, CHCHD6, NR2C2AP, SAE1, NCKIPSD, SLC43A1, CHLSN, NME1, OXA1L, PTPMT1, SRRD, RPS25, SMIM7, DHRS4, ACAD9, SDHAF1, MRPL2, RPS17, SSR4, UROD, UQCC5, RPS27A, HDHD5, RPL36, JAGN1, MRM1, TOMM7, TRMT61A, PHB2, RPS13, HADHA, MRPL34, PLEKHJ1, RPL32, ABI3, MRPL58, ST3GAL3, RPS2, ATP5MC1, WDR18, VPREB3, MRPL14, COA3, HLA-DRB1, DCPS, PCGF1, UQCRHL, CFAP68, RIOX1, LSS, ZRSR2, GEMIN7, MRPL4, NSA2, NUDT14, CD70, NOP56, IL12RB1, GLOD4, CMTM7, TOMM34, POLDIP2, NGDN, MRPL21, RPL38, ASPSCR1, MRPL57, SNRNP25, PHB1, NPM3, RPL27, GEMIN6, TMEM42, UFC1, YBX1, ITPA, DPP7, GALT, MRPS12, PTTG1, RPL7A, STOML2, RPS19, ANP32B, SNRNP40, THAP7, TRMT1, LMNB2, C1orf50, KIFC1, CTSW, DDX10, CCDC107, PTRH1, FBL, TLCD3A, FARSA, NHP2, KDM4C, PES1, HINT1, EIF3D, RNF5, ELP6, RPL8, GATB, SNRPF, MRPS5, PAAF1, COX5A, CDK5, MMAB, AURKB, APBB1, OST4, RPS16, RPL18A, BABAM1, NUBP1, ZNF581, ZNF688, ERP29, MCM5, DHRS4L2, RGCC, RNF187, RPL37A, NDUFAB1, PPP1R3G, ZNF691, PKMYT1, MRPL48, MRPL23, WDR70, MTLN, POLE4, RPL29, PAFAH1B3, MLST8, GAMT, IMPDH2, AFMID, EXOSC5, NDUFA8, RPL35, HLA-DQB2, EXOSC1, TSPAN33, FAF1, POLR2G, MRPL36, COPZ1, DUS3L, TESC, DRG1, PPAN, ABHD14A, DMAC1, TMEM138, KDELR1, MRPS7, PDE6B, INKA1, POMC, IMP4, MRM3, ZNF653, NDUFAF3, HLA-DQA1, RPL26, SNAPC2, SAAL1, NDUFA12, VGLL4, TEX264, HMBS, RPL18, CNPY2, UXT, RPL30, CCNQ, NFATC1, DOHH, SLC25A6, EIF3H, RPS21, CA11, RPL34, COA8, RPLP1, BANF1, RPL19, URM1, CCDC106, NDUFAF8, ECSIT, RPL24, RPLP2, TIMM23, DDX19B, MZT2A, RPUSD3, TUBB, UQCC4, IMP3, NACA, MRTO4, ERGIC3, TSR2, PA2G4, RPS7, RAN, RPS28, NAXD, RPL28, VPS72, ECE2, RPL27A, HSD17B10, TARBP2, CENPM, SURF2, RNASEH2A, SNRPD2, KIF22, ZDHHC24, NAXE, PRADC1, RPL35A, RPS15, IFI27L2, CD52, TYSND1, CXCR3, WDR4, MRPS34, MICOS13, DNPH1, CAPG, FXYD5, EIF1AD, CD74, PRR5, VEGFB, SLC39A3, ELK1, NLE1, EMC8, AKR1B1, FEN1, VMA22, AKR7A2, AIFM1, DYRK4, ALG3, TMEM161A, BEX2, LIMK1, SYNGR2, ALKBH5, SSBP4, EXOSC7, THG1L, FUOM, RPS15A, PMVK, LSM2, MDH2, ATP5PO, BNIP1, NDUFB11, GRHPR, WDR81, HIGD2A, XTBD1, CENPX, ERI3, RNF113A, TMEM223, RAB34, ZNF593, UROS, SLC25A5, RPS3A, UBE2O, XRCC6, H2AX, XRCC3, NUDT1, TMEM141, MPV17L2, CCHCR1, RPS3, ETHE1, UAP1L1, ENO2, RPS14, NDUFS3, PHF19, DPCD, RPS18, RGS16, TMEM101, RRP9, GYS1, NOPCHAP1, ZC3HC1, SLC25A39, TMEM18, CYB561A3, ECHS1, PFDN6, NONO, MPG, C12orf57, RPS29, CBLN3, NABP2, MRPS2, FLYWCH2, TMEM134, TOMM22, RTRAF, MGMT, CD320, PYM1, POP5, MUTYH, CCT4, MRPL11, TRAPPC2L, RAB33A, TAMM41, DTYMK, NAALADL1, BOLA1, EMG1, CCDC22, POLR3K, PHPT1, RPS11, RPS6, NAB2, CHCHD10, RPL23, PARK7, LSM7, RPS5, PDE6G, PRKAR1B, PTRHD1, ATP5MC3
Column: 41590_2019_347_MOESM3_ESM.xlsx-Gene_symbols-m4_n

Genes (407): FABP6, CFAP90, PDE8B, C2orf81, CFB, CDHR3, CFAP126, WDR31, C1orf198, LDLRAD1, WDR38, KDR, LRRC23, FBXO36, MAP1B, DNALI1, C20orf96, TMEM190, GSTA1, CFAP100, MAP3K19, MAPK15, LRRC43, LRRC46, IFT54, NECTIN3, OXTR, CFAP53, C10orf95, ZDHHC11B, SLC25A10, MYCBPAP, CC2D2A, SYNE4, CFAP20DC, LPAR3, CFAP69, MDH1B, DNAH10, PFN2, CHST6, TNNC1, TTC29, EPHX2, ODAD1, STX19, CFAP44, LCA5L, SAXO2, SYT5, SPA17, PPP1R36, NPHP1, SYT17, ZBBX, GAS2L2, RABL2A, CFAP73, CFAP65, COL16A1, CFAP144, MPP3, ZC2HC1A, MACROD1, AMOT, RORC, DRC9, GCNT4, IQUB, ANKRD18A, ARHGAP39, ARHGEF38, GPC4, MNS1, CFAP299, C11orf16, FAM161A, CRLF1, IFT172, IGFBP2, DNER, SIAE, WDR49, CROCC2, NFIA, TMEM98, MS4A8, MAP6, FAM229B, ZNF474, TMEM237, USP2, INTU, C21orf58, SRCIN1, TPPP3, IQANK1, CYP4B1, TTC16, SAA1, ARMC3, WWOX, CAPSL, KRTCAP3, TCF7L1, SPAG6, WDR93, CLDN10, NCALD, CAVIN3, CFAP61, DRC2, CFAP263, FAXDC2, DYNC2H1, CCDC74B, C2CD4A, TTLL10, ECT2L, AGR3, CCDC74A, ESPN, C4BPB, MATCAP2, SNTN, LRRC71, BBS5, OMG, NANOS1, FOXJ1, PZP, CCDC180, TEKT1, SNX7, CFAP221, CCDC17, PSD, DNAI7, B9D1, CTXN1, DNAAF3, AK7, TCTN2, DYDC2, FAM149A, CCDC33, HHAT, TEKT4, CLDN3, TP73, SPATA6L, UGGT2, C22orf15, TMEM67, IL20RA, GNA14, FAM81B, CFAP91, ZBTB8A, DNAH2, MORN2, DNAH5, DNAH11, TEX26, ODAD4, NGEF, ZNF471, CIMAP3, ZNF629, PLEK2, AK8, NEK11, CFAP161, STK33, ADGB, FAM216B, DLEC1, DNAI1, DNAJC12, RTKN, LCA5, KIF9, MLF1, RABL2B, IFT38, RET, IFTAP, DIXDC1, PEX7, DNAH9, DYNLRB2, CLBA1, CFAP43, MAGIX, ITGA3, PALMD, KLHDC9, MAP9, DRC5, VWA3B, CFAP57, PPIL6, CATSPERD, MAPK8IP1, SPMIP6, CIBAR2, CAPS, ZNF704, FAM227A, ODAD2, EXOC3L4, TTLL7, CHP2, SLC22A16, ARHGAP42, FANK1, STXBP6, FNDC11, GLB1L2, STOML3, HSPA4L, CES1, DOC2A, ERICH3, PRPF40B, TEKT2, HLF, DRC10, CCNO, EFCAB6, C1orf87, ANKDD1B, CPLANE2, LRRC73, CDHR4, DNAH7, IGFBP5, SLC27A2, DNAJB13, HS3ST6, JHY, NHLRC4, DCDC2B, PRICKLE2, CFAP52, TMEM220, CFAP95, UBXN10, PLCH1, SRD5A2, LRRC10B, PIERCE1, MYO15A, SPAG8, STOX1, IGSF10, MORN5, NEK10, TLCD1, CFAP276, AKAP14, C22orf23, SPOCD1, FZD3, PLPPR3, PACRG, ANKK1, CCDC78, DAW1, ZNF462, CLXN, DTHD1, CCDC187, GRAMD2A, LRRIQ1, IL17RD, NPTXR, CAPS2, SHANK2, C7orf57, CCDC40, STMND1, ARVCF, IFT70A, RPGRIP1L, LAMA3, FN3K, CIMIP1, CFAP74, ADCY2, MST1R, CFAP107, SPATA18, ARMH4, CHAD, KDELR3, HYDIN, DNAI2, RIBC1, ZMYND12, CFAP251, CFAP96, ECRG4, RSPH1, CD164L2, TUBA4B, MEST, ANKFN1, TRMT9B, DNAH12, TRIM31, LRRC34, ENPP1, SLC16A11, CCDC60, ADGRV1, TCEA3, CABCOCO1, ZMYND10, EXD2, ZNF334, CIMIP2B, ZDHHC1, DNAH6, DNAH3, PTPRT, NBEA, ZNF618, VASH2, TTC28, DZIP1L, CROCC, NUDT12, KLHDC7A, BBOF1, CFAP300, EML1, CERKL, CFAP77, NCMAP, NWD1, DRC3, SDK1, ADGRA3, CRACD, NEK5, PROM1, NME5, SPAG17, MORN4, CES4A, PLCB4, RSPH4A, TSNAXIP1, BEST4, TBC1D19, SAMD15, IL17RE, CHD9NB, ENKUR, IFT22, C6orf118, CCDC81, AKAP6, DNAI4, SPEF1, DRC11, CFAP46, ZDHHC11, CFAP157, HOATZ, LRGUK, VSTM2L, DNAAF8, SAA2, HMCN2, TTLL9, CACNB3, ENPP5, ODAD3, MCF2L, AGBL2, CDC20B, ADSS1, MUC13, PRR29, SLC13A3, ZNF205, CES3, RIBC2, ZC2HC1C, FHAD1, IQCH, DNAI3, WDR90, ARSD, LARP6, TLR3, COL4A5, IL33, SPEF2, KCTD1, PIH1D2, CFAP210, KIF19, LRRC74B, VWA3A
Column: 41590_2019_347_MOESM3_ESM.xlsx-Gene_symbols-m5_n

Genes (389): PAXBP1, TMEM168, CNOT6L, TM9SF2, G2E3, ZNF616, PRP4K, RMDN2, RBM26, PHACTR2, RMI1, RAB6A, RPS6KB1, TVP23B, USP16, MFSD8, EXOC5, SLC25A32, ZDHHC2, CDC27, CDKN1B, GOLGA5, REEP3, YME1L1, FBXL3, SLF2, SLC38A2, DHX36, GABPA, KPNA3, CDC37L1, EIF1AX, ZNF273, PIGK, LINS1, BBX, USO1, PCNX4, MBD4, LSM12, GALNT3, ZNF180, TTC14, TIPARP, LRRC57, SPCS3, SEC23A, SERINC5, FOXN2, FBXO3, FRS2, PRRG4, ZNF615, HSPA14, MINDY3, AEBP2, ZCCHC8, PPP2CB, RTCA, TAPT1, LNPEP, TENT2, SOS1, ARK2N, USP1, TOPBP1, PRELID3B, FBXW2, CNOT7, TMED7, ALG6, HEATR3, SLC35B3, MRE11, CEBPZOS, PITPNB, LNPK, MAPK8, GLS, NAPG, HSD17B12, LMBR1, GXYLT1, BRCC3, MTF2, CPEB2, CBFB, RC3H2, SLC35F5, CSNK1G1, TMEM65, DNAJB14, ATP11C, ATAD2B, SLC30A6, SRSF1, POLI, KLHL9, ARPP19, RASA1, STIM2, TIA1, PTBP2, CHM, MED21, ZNF189, DENND6A, SOCS4, COG3, ARL6IP1, RPRD1B, KIF5B, SMAD4, LMBRD2, IPO8, ATL3, ZBTB26, PRDX3, NDUFS1, SGMS1, DHX29, ZNF644, SASS6, SLC30A5, SRP9, C21orf91, SEMA3C, MED14, PPP2R5E, TTC33, SMC4, TRIM37, ITFG1, ADSS2, SCFD1, NEDD1, ROCK2, CDK17, CHD9, WDR44, CDK13, CNOT6, UFM1, CASP8AP2, PRKCI, ABRAXAS1, TDG, ARL6IP6, CEP44, MED23, EDRF1, ASB7, EOGT, TPRKB, COPB1, CAPN7, UHMK1, VTA1, TAF2, FPGT, ZNF518A, TMED2, DCAF10, SEC63, UNC50, SLC39A6, FBXO28, ZBED5, SNX16, TLK1, DCPH1, THAP12, TASOR2, PPP1CC, LYPLA1, YWHAG, IMPA1, DHX15, TFAM, IFT80, TMEM87A, U2SURP, PBRM1, TMEM184C, TENT4B, PEX1, ABCA5, NCK1, DLD, VAMP7, EFCAB14, HAUS3, SRSF10, BTAF1, SECISBP2L, TWF1, ZNF721, MIS18BP1, FAM199X, MAP3K7, MFN1, TRAPPC6B, PIK3C2A, GLCCI1, JKAMP, PPP3CB, VPS54, DR1, ZNF264, MBNL1, DDX46, SMURF2, DCAF6, CPNE3, RCOR3, ERO1B, CGRRF1, STRAP, ECT2, TMOD3, GMFB, INSIG2, ZMAT3, ARMC8, C2CD5, RNF19A, SRSF11, TRA2B, YTHDC2, RNF217, TMED10, MFF, GPN3, NMD3, NAA16, GSKIP, PGGT1B, SLC25A40, SACM1L, NXT2, FAM114A2, XPO1, PLEKHA3, SATB1, DIS3, REV1, ARL6IP5, RNGTT, ZNF800, CPEB3, SLC30A7, TIAL1, ARL5A, ANKRA2, RAB11FIP2, GOLPH3, SLK, HEATR5A, STAU2, ANKRD50, SC5D, MCM9, PUS7L, SIKE1, COMMD2, ACBD3, TWSG1, RBM12, CPSF2, SLC39A9, EPS15, STYX, VIRMA, COPS2, AGGF1, LCOR, LIN7C, PUM1, ATP2C1, FBXL17, ZMPSTE24, PDCD6IP, TXNDC9, ZBTB11, SMC3, FBXO30, SLC25A46, C5orf24, NEMF, STRN3, AP5M1, CDC40, CENPQ, GTF2E1, ZFP91, EIF4E, SREK1, SLC16A7, ACBD5, FBXO9, PSMD12, CEP97, ETNK1, TRAM1, CTR9, MINDY2, CSNK1G3, TMEM170A, ATAD1, ISCA1, FBXL4, MED17, YIPF5, TRAPPC13, CEP120, ZNF770, CD47, ZFR, UBE2K, LATS1, CAPRIN1, TNPO1, CTDSPL2, BTBD7, SLC9A6, EIF4G2, DIPK2A, UBL3, HPS3, MTM1, PGRMC2, VAMP4, SLC30A9, ARID2, PREPL, USP33, MAN2A1, LYRM7, NPHP3, C2orf69, WDR35, FAM76B, RAB28, REST, BAG5, RBM12B, RARS2, ZNF655, UCHL5, BIRC6, OTUD6B, ACER3, HOOK3, ZRANB2, SANBR, FBXO8, SLTM, POLR2B, ANGEL2, PHC3, SCOC, SEPSECS, MATR3, NIPA2, STT3B, UEVLD, ODF2L, ZBTB6, ERCC6L2, PRKAR2A, RANBP6, LUC7L2, FAM149B1, KLHDC2, GOLT1B, AASDHPPT, TRAPPC11, TRIP11, UBA3, ANKRD28, CCNYL1, CCP110, CUL2, HBS1L, OXR1, SEC23IP, DESI2, BAG4, SCAMP1
Column: 41590_2019_347_MOESM3_ESM.xlsx-Gene_symbols-m6_n

Genes (296): CRBN, DNAJC3, UBE2E1, EXOC6, CCDC47, PTP4A2, CCDC82, RAB14, MTMR6, SERP1, BNIP2, LLPH, GTF2A1, SMAP1, ENTPD4, LZIC, ZNF136, RAB11A, C1orf52, CHP1, TAX1BP1, CLK4, SNW1, RTN4, DPH3, KPNA4, UBQLN1, SYNJ1, COMMD8, RNF2, ETFRF1, SUCO, PTP4A1, STAM2, MKKS, HADHB, LEPROTL1, CREM, TLE4, INIP, PPP1R2, MORF4L1, SLC36A4, NAB1, CRIPT, RBM18, CDC5L, IKZF5, C4orf46, N4BP2L2, SKP1, CCNT1, YWHAZ, AVL9, CORO1C, TBL1XR1, PM20D2, RAPGEF6, SUMO2, SRP14, NPTN, GCC2, SLC16A6, SUB1, INTS12, GPR65, SEC24B, RAC1, ANP32E, SLC35A5, USP7, ATG12, ZFAND6, ARF4, ZC3H15, THAP6, SNX14, CEP170, BIRC2, PCNP, TSNAX, YAF2, CNOT2, SKIL, HIF1A, CBX3, NEDD4, PBX3, RBMS1, CHIC2, ARRDC3, PPP1CB, CCSAP, AP3S1, ATF2, ZNF100, OSBPL1A, SRP19, MMGT1, TMEM33, UBXN4, OSGIN2, GNG5, VBP1, TCP1, RBM7, RP2, PPP2R3C, SELENOT, DCTN4, FAM151B, SCAF11, BORCS7, NKIRAS1, ELL2, CALM2, RAD21, ZDHHC6, TM2D3, SAMSN1, GGPS1, HIGD1A, HSPA13, CNOT8, BCAS2, DNAJA2, SCYL2, MIER1, TXNL1, TMEM41B, PAPOLG, PSMC6, FCF1, ME2, C1D, POMP, PDCD10, RAP2C, SPART, TMEM167A, CELF1, ZNF281, UBLCP1, EXOC1, CCNI, CDK7, TGFBR1, SEC62, SFT2D1, SH3BGRL, ZDHHC20, CYLD, ATP6AP2, GTF2H2C, FGFR1OP2, AGFG1, BLOC1S2, LYSMD3, RCHY1, LYSET, GGNBP2, CDC42SE2, SSR1, PCMT1, ATXN3, AFG2B, CNEP1R1, DMXL2, RSRP1, PPIL4, UBE2W, ZNF430, LYRM1, JAZF1, DENR, MED4, BTF3L4, RAP1B, PAPOLA, UBA6, MAN1A1, MCMBP, GPCPD1, ITPRID2, TMEM165, TAF13, ZNF708, RAB3GAP2, TMBIM4, ST3GAL6, SUZ12, TOR1AIP1, ORC4, ATP11B, SNIP1, KYAT3, TMF1, CSGALNACT2, RAMAC, VPS26A, OSBPL9, THOC7, RNF145, STARD3NL, RAB2A, GABPB1, PSMA1, UGP2, HEXB, ERI1, TRMT1L, RSBN1, HNRNPA2B1, GHITM, EIF5, ATXN1, MICU2, TM9SF3, KLHL5, OSTM1, FOXP1, ACSL4, RBM27, GALC, BROX, ARL15, PLXDC2, THAP9, MFSD1, C6orf62, DYNLT3, ITCH, DNAJB9, FXR1, LAPTM4A, RNF11, GPR160, VEZF1, ZBTB35, EPC1, VPS4B, GNA13, ATG5, PIK3CB, OCIAD1, GINM1, PCNX1, RNF146, MED7, STMP1, TIPRL, PTS, SAR1A, CD58, GPBP1L1, TBPL1, SNRNP27, SELENOF, MPC1, CDADC1, CGGBP1, KIN, PPP2CA, UBE2V2, DPM1, RNFT1, TBC1D23, KRCC1, CWC22, MAP3K13, KDM6A, ABI1, LIG4, CEBPZ, PSMD6, VPS29, KHDRBS1, HGF, ING3, TMED5, ZNF254, AP1S2, CLTC, VPS35, SDHD, CLDND1, SMU1, LOC102724200, NSUN3, ACTR10, DERL2, PLAGL1, CHD1, FNTA, CCNT2, PRPF40A
Column: 41590_2019_347_MOESM3_ESM.xlsx-Gene_symbols-m7_n

Genes (288): M6PR, SPHK1, FKBP6, BEX1, NFKBIE, CCDC154, PARP6, HSD17B4, TFDP1, PLEKHM2, PINX1, UBE2Q1, P4HB, CDK20, EIF5A, RRP1, NAGK, ADGRB1, DVL2, LONRF3, UQCRC2, TBC1D7, CCL3L3, PDXK, FBXO42, ENO1, GMEB1, COL4A2, SLC3A2, DUSP3, CLK2, PRXL2B, MVD, DNAJC8, ZSCAN21, TKTL1, SNX8, BFAR, ALDH1A2, ZFYVE1, NCR3LG1, USP36, CD83, SLC4A9, CDIP1, NR1D1, SPTBN4, UBAP2, HNRNPM, LGALS3, CACYBP, NANS, RNASEH2C, NEU1, MCRIP2, SREBF1, BAG3, ARRDC2, LEP, BNIP3, STX1B, CLCN6, GUK1, TSPAN14, YEATS2, CREB3, HSP90AB1, PLPP3, TICAM1, ZNF622, PHC1, PPP1R3E, SMPD1, COXFA4L3, CSF1, LONP1, ILRUN, FAM162A, CIART, SPPL3, TRIB3, SERTAD1, TSNARE1, CC2D1B, AHSA1, TIMM44, HSD3B7, GRN, BLOC1S3, HSPA9, SLC66A1, CCDC93, SLC25A34, GNPDA1, COMMD4, HOMER3, HILPDA, CD63, IP6K2, ORAI3, CCL4, SGF29, RENBP, GPATCH3, PSAP, NIPAL4, ATP6V1F, UBC, CLPTM1L, MELTF, ECD, HERPUD1, NGLY1, PDPR, C1orf122, MCOLN1, MRPL18, PSMD8, HNRNPL, GUSB, POMZP3, IFITM10, GLMP, ARL8A, NRIP3, FUNDC2, TBC1D2, ST3GAL1, ITGA7, MICU1, ZNF766, CTSD, ESPL1, ZFAND2A, SLC61A1, CLN8, GNPTG, ACP6, AP1S3, CHKA, HM13, DNAJB1, DDX39A, KLHDC8B, ODC1, COA7, SLCO4A1, ALAS1, JUN, WDR91, TRAPPC3, MAFG, SYS1, HMGA1, DNAH17, TPP1, PGPEP1, OXSM, VEGFA, GPAT4, GSTO1, MIF, HLA-F, GRPEL1, TPRA1, TRPM2, SGK1, OPA3, HEXA, HSPA1B, PKM, GAPDH, ACVR1B, HSP90AA1, HES4, ATP6AP1, DOT1L, IRF2BP2, CDKN1A, HMOX1, CA2, KCNAB2, SLC25A13, C2orf42, HCAR1, PHLDA2, USP49, FBXL14, ANXA5, YARS1, THAP8, NBPF19, RAD9A, CCL3, ATP6V1H, CCDC174, H2BC21, REPIN1, TPI1, AGAP3, SMPD2, HSPH1, SLC25A27, OTOA, EML2, SPINK1, PLD1, DTNB, TJAP1, NSMCE2, SPRING1, MT1X, SZRD1, SLC43A3, IER5, BAALC, ACSL5, FAM50A, PER3, BTN2A2, WHRN, HPS1, FFAR1, ADPGK, GALNT11, CD68, CLCN7, PDE4DIP, SPTBN1, GBA1, CSTB, ANKRD37, HTRA3, UBB, TOLLIP, SRSF2, DTNBP1, MFSD12, CTSA, CFDP1, SERPINH1, PSMA7, YWHAE, SERPINE1, MGAT1, IGHMBP2, HPD, PRG2, GADD45G, CXCL2, AKIRIN2, BLVRB, MIMS1, FKBP4, TRMT2A, DDX41, PLIN2, ADCY3, RABGGTA, UFSP2, LRPAP1, STIP1, ABCF1, SLC25A33, RNF227, TCEAL4, C11orf96, RHEB, SLC26A11, LAGE3, POPDC2, MGLL, METTL23, COMMD5, ANKRD33B, WDR45B, HSPE1, DHRS1, PABPN1, MFSD2A, MLLT6, BHLHE40, HSPD1, HSPA1A, RAB3IL1, HK2, IRAK1, IL18BP
Column: 41590_2019_347_MOESM3_ESM.xlsx-Gene_symbols-m8_n

Genes (274): SLC2A4RG, IDH3G, NDUFA11, NCOR2, SDF4, RNF126, ZNRD2, GFUS, CCDC61, DDX49, BCL7C, TCEA2, MCRS1, DEAF1, NDUFB7, SLC10A3, NDUFV1, GBGT1, GNB1L, UBXN11, NDUFA13, PFKL, NCKAP5L, DHPS, DYRK1B, TADA3, INTS11, INO80E, CUEDC2, TRIM28, SLC35H1, ABCF3, GLI4, SCAND1, TMED1, SH3BP1, MAPK7, ATP5F1D, FAM174C, CYB5R3, ZNF513, ARFGAP2, SLC4A2, EMC6, ZNF574, BBLN, CLPP, MAD2L2, ASMTL, SCAF1, WRAP73, PIGT, PRPF31, SLC38A10, NICOL1, PSMB10, MEA1, FBXW5, GET3, KLF16, CIAO2B, MIIP, RNF122, ZNF524, SLC75A1, SF3B5, TMEM222, SCAMP2, WDR13, C19orf47, RFXANK, ALKBH7, CHMP6, PPM1G, RNF25, ATF6B, C19orf53, XRCC1, PRCC, TMEM115, SHC1, MOSPD3, DCXR, GPR132, ARFRP1, RNPS1, ALDH16A1, ATG4D, TAPBPL, PEX16, TMEM250, NUDC, DUSP23, SIVA1, ESS2, NT5C, USE1, CDK9, RCE1, LENG1, CCS, TNK2, ANAPC11, MPST, ACD, MRPL55, WDR83, ZNF628, BCL2L12, PAXX, SELENOO, TBL3, TFPT, ZNF865, PPP2R1A, SASH3, AIP, NDUFS6, SNF8, NDUFA3, ILK, SMARCD2, FAM3A, STK11, HEXD, RBM42, CAPNS1, ADRM1, TNFSF12, ALG12, NOC4L, TMUB1, PQBP1, NDUFS2, LMF2, R3HCC1, AP2S1, SUGP1, HYAL2, EPN1, PHYKPL, MOB2, ZNF672, AGPAT2, DDRGK1, SSNA1, B3GNT9, NUBP2, FBRSL1, HDAC10, INTS1, RAB11B, RPUSD1, AUP1, ROGDI, PUF60, B4GALT3, TWF2, MAP2K2, ZNF414, DAXX, TOR2A, SART1, UBE2I, MAZ, HAAO, CDK2AP2, GPKOW, METTL26, RFNG, B3GALT4, ELOVL1, INTS15, PSMF1, BORCS6, RNPEPL1, MPND, MYPOP, CDC37, RIPK3, IDH3B, LMAN2, PPP1CA, PMM1, MAP1S, C1orf35, ARFGAP1, GLYCTK, ZDHHC12, ZNF408, ELOF1, MRPL54, TMEM39B, STUB1, NAT14, NME3, MAF1, CORO1B, APH1A, NUDT22, CCDC97, TGFB1, TPGS1, PIGQ, PRKCSH, MUL1, POLR2E, B3GAT3, BAD, PRICKLE3, NDUFS7, LRSAM1, ORAI1, REX1BD, EIF4EBP1, ZFPL1, VPS4A, OCEL1, TRAF7, MAN2C1, PGLS, POLD4, LYPLA2, DNAJC4, PTBP1, HDGFL2, MYG1, FAAP20, SF3A2, GPANK1, TRPT1, ACOT8, TBC1D10A, EDF1, ASL, CCDC71, DOK1, ZBTB45, NSUN5, NOTCH4, PRPF6, UBXN6, SF3B4, FAAP100, SHARPIN, CCDC124, CTBP1, UQCRC1, PKN1, SETDB1, MAN1B1, YJU2, GPR137, ERCC1, SIGIRR, SIRT6, XAB2, DPM3, NUDT18, TRADD, IRF3, CTU2, FBXL12, LOXL3, CYB561D2, CYC1, DNAJB2, GPX1, VPS28, COPS6, CRTC1, ZNF787, RPS19BP1, RRP8
Column: 41590_2019_347_MOESM3_ESM.xlsx-Gene_symbols-m9_n

Genes (262): ARHGAP11B, DPF3, HJURP, GNAZ, FSD1, HOXB3, CDCA2, DIAPH3, IGLL5, PM20D1, NBPF15, HSF5, NCR3, PRIM1, TNFRSF17, PCLAF, C1orf115, MANEAL, ANKRD13B, PPIL3, KIF2C, LAX1, JAM3, CCDC152, PLK4, ZNF30, TSEN2, ZNF749, KLK1, DLGAP5, GPR55, ZNF519, MCM4, ZNF572, KIF26B, MELK, TRIM46, WDR3, ERCC6L, RIC3, KIF15, ZNF287, TPX2, TRO, HNF1B, ADAT2, TET1, E2F1, PANK1, POLQ, KIF18A, NEK2, CDCA3, ARHGAP11A, KIF20A, ZC4H2, SYT1, GLDC, L1CAM, ZNF594, ZNF285, KIF18B, ZNF711, PKIA, CCNA2, CYB5R5, DTL, ORC6, CDIN1, COL19A1, CENPP, ROR1, CEP55, CDC20, SCN3A, ZFP37, DNM3, KCNQ5, TTK, GINS1, CEP112, PDE7B, ZNF257, MMACHC, BCKDHB, DOK7, RAB3C, S100PBP, CDK1, ANK2, ZRANB3, ZNF404, TMEM156, RRM2, ZNF485, TNFSF11, FAM227B, GPR25, SMO, NUF2, IRAK1BP1, NCAPH, SPIN2B, ITPR1, XKR6, CACNA1F, CDC25A, MAD2L1, TGFB1I1, FANCI, CDC45, MOXD1, WNT3, KCNH8, ZNF793, KIF14, MARS2, KIF4A, CENPE, METAP1D, ZBED2, NCAPG, SKA3, UHRF1, ZNF575, ARHGEF39, ZNF573, RNFT2, IL22RA2, JAKMIP1, TBC1D31, PTGES3L, MKI67, SPC24, SSPN, CHEK1, SERPINA9, CCR6, ESCO2, USP51, CFAP418, TMEM14A, CENPH, GATM, NUSAP1, NPR2, TNR, POU4F1, HYLS1, CENPF, ZNF391, KCNN3, TMEM97, THNSL1, COCH, BIRC5, WDHD1, BUB1B, TYMS, PPAT, MAPK12, CARNS1, CNR1, NAPSA, GINS2, ZBTB24, STMN1, CNN1, ABCA6, STEAP1B, RAD51, FAM177B, CCNF, ZNF771, HOXB4, PPP1R9A, SGCA, CDCA7L, TOP2A, CDCA7, ASPM, BTNL9, PI16, KCNK12, CCDC141, ACY3, KREMEN2, CENPK, B4GAT1, CLNK, CDKN3, TROAP, SOBP, SLAIN1, IQGAP3, ZWINT, GYPE, RBL1, HOXC4, CALHM1, WDR76, ZNF883, HAUS1, ABCA3, KIF11, KCNG1, GPR174, CRYZ, UBE2T, ABCD2, HHEX, HASPIN, GINS3, KNL1, SHCBP1, ZNF667, MYH11, C12orf75, CDT1, PDXP, FOXM1, UBE2QL1, SARS2, POLR1G, ADAMTS13, ZNF135, ZNF280B, CENPA, RWDD2B, WDR17, GAREM2, TEDC2, TICRR, HMMR, FAHD2B, MCM10, SLC25A12, MYBPC2, PNOC, PNMA3, SGO1, ADAMTS6, CABP4, CRIP3, STARD9, DEPDC1B, EML5, CD248, BFSP2, ZXDA, BRSK1, MMP11, ZNF540, NLRP4, CHODL, LRRIQ3, SKA1, CDCA5, GTSF1, EXO1, SNPH, GTSE1
Column: 41590_2019_347_MOESM3_ESM.xlsx-Gene_symbols-m10_n

Genes (260): BATF3, CMPK2, NUCB1, GTPBP2, DHX58, OGFR, SNAPIN, GRIPAP1, SP140, PLA2G4C, CXCL10, OAS2, IL27, LACTB, STOML1, APOC1, STAT1, TRIM38, GLRX, CNIH4, SAMHD1, LILRB2, CIMAP1B, DNAAF1, FOLR2, RIPK1, EXOSC9, BAG1, PTGER2, TBX19, LGALS9, SLC25A28, SMCO4, C17orf67, TRIM6, HERC5, UBE2L6, IFNL1, SLAMF7, ACTA2, TXNL4B, GTF2B, APOBEC3A, AK4, PARP12, UBE2S, OTOF, IL32, C1QB, GNLY, SERPING1, EIF4G3, CCDC194, ANKS1A, NLRC5, GBP6, BST2, GAL3ST4, PARP10, EIF2AK2, ANXA2R, RNF135, GBP5, LAMP3, NEURL3, AIM2, TNFSF10, NPC2, GBP7, IFIT5, MT1G, FKBP15, STAU1, PKD2L1, TMEM268, IFIT2, MIA3, TTC21A, MICB, SEPHS2, RNF213, IFIH1, ARID5A, FBXO6, LRRC3, ZBP1, CCM2L, C1QC, PANK2, HSD11B1, PSMA4, PHF11, GSTK1, TREX1, SNX20, GPNMB, LY6E, TYMP, MAP2K6, NAPA, NLN, DDX60, FRMD3, LMO2, SLC8A2, UBE2F, MARCO, DRAM1, HELZ2, C1QA, PARP14, PSMB9, SPP1, DYNLT1, HEBP1, PNPT1, SLC1A3, UNC93B1, P2RX4, RIGI, BATF2, MT2A, MX1, HSH2D, RBCK1, SAMD9L, TRIM56, SHFL, MILR1, CR1L, RAB8A, TRIM26, DTX3L, FANCA, APOL6, HAMP, RSAD2, GCH1, HERC6, STX17, OAS1, IRF7, ADAMTS2, CCL19, HK1, KIAA1958, SAP18, IFITM1, FBXO39, IFIT1B, IFIT1, OASL, IFI6, CYBB, EXOC3L1, SLC68A1, GBP3, KARS1, DNAJC1, MITD1, MR1, STAT2, EPSTI1, APOL1, PTPN2, CACNA1A, DESI1, DRC4, TRIM5, CD274, EDEM2, STARD8, FCN1, C3, RTP4, PSTPIP2, BTN3A3, ANKRD22, IFI44L, ISG15, RSPH9, SERPINB9, PUS3, CMTR1, RNF19B, MAD2L1BP, TOR1B, DAPP1, ZFYVE26, TAP1, UBQLNL, MOV10, IFI35, TMEM62, TOR1A, CXCL9, TRIM21, SAT2, IFI44, CCL5, GRAMD1B, TIMM10, SLC39A1, KPTN, DENND1A, NASP, OAS3, SLFN5, ZC3HAV1, ACOT9, FAP, HELB, TRIM22, GIMAP2, NCSTN, FAM222B, ANKFY1, SLC49A3, PSME2, CGAS, GBP1, PLTP, PSMB8, PCGF5, ADPRS, MOB3C, C14orf119, ARHGEF11, SP140L, STOM, ZCCHC2, APOL2, AP2B1, CCDC32, TAP2, NUB1, CXCL13, MICA, GBP4, SLC2A5, IFITM3, SCO2, DENND2D, HSP90B1, ETV6, CATSPER1, GIMAP1, PML, ZNFX1, TRAFD1, NOAZFP, LAP3, GRIN3A, TASL, XAF1, IFIT3, HMGCL, TDRD7, NT5C3A, ETV7
Column: 41590_2019_347_MOESM3_ESM.xlsx-Gene_symbols-m11_n

Paper: PMC6472965 (part 9 of 12)
